Paper: PMC2949640
Gene lists read by software from the paper's tables and supplementary files (Rummagene). Names were converted to human gene symbols, whatever the organism studied; row order is not kept.

Column: bcr2610.nxml--Hugo_name
Caption: transcription factors that were identified as differential, 275 were chosen for validation (Additional file **1**)  Genes deregulated in breast cancer according to the first round of RT-PCR validationAEBP1BCL6BBNC1ELF5ENPP2HCLS1HHEXHOXA3IRF4KLF2LASS4LBP-9LDB2MEOX1MTA1NR4A1PBX1PHF13ZMYND8SPDEFTCF8TRIM29ZNF114ZNF277
Genes (24): TFCP2L1, ZEB1, ZNF277, MEOX1, LDB2, ELF5, ZNF114, PBX1, ENPP2, ZMYND8, HOXA3, HCLS1, BNC1, TRIM29, CERS4, BCL6B, IRF4, SPDEF, HHEX, PHF13, KLF2, AEBP1, NR4A1, MTA1

Column: bcr2610-S1.XLS-Sheet1-Additional_file_1
Caption: transcription factors that were identified as differential, 275 were chosen for validation (Additional file **1**)  Additional file 1RT-PCR validation. A table showing the gene name, accession number and primer set used for the two rounds of RT-PCR validation  Click here for file
Genes (244): KHSRP, ZFHX3, RFXAP, SOD2, TNFAIP3, TAF1B, BAZ1A, ATF6, NPM1, E2F5, HMGB2, KDM5B, HDAC11, RXRA, GTF3C4, BACH1, MTF1, TAMM41, BRD8, FOXP1, TLE5, RERE, PIAS3, CEBPA, ZNF43, TSC22D2, MXD4, SUPT6H, GTF2A2, ZNF592, RNF4, IRX3, PPP1R10, ZNF33B, MYC, NFYB, FOXK2, PHF3, NCOR1, TFCP2L1, MEIS3, SMAD2, MBD2, PML, PHF13, SOX18, CD86, SNX5, ERCC3, SPDEF, TRIM29, ZBTB2, HCLS1, SCAND1, RORC, TRIP13, MED16, CNBP, MSRB2, CCNT2, SNAI2, HHEX, NFIL3, IRF1, ZBTB18, FOXP4, NAB1, CHD1, VDR, HIVEP2, ZNF217, ENPP2, IRX1, HOXD4, HMBOX1, SNAPC3, TRIM28, MYEF2, BLZF1, KAT6B, E2F4, TCF4, TCFL5, VPS72, TBC1D2B, BHLHE41, ID1, ELF3, ZNF268, KLF9, FOXM1, TCF7L1, RREB1, TULP3, NSD3, GTF3A, BCL6, JADE1, SAP30, MTA2, EGR2, PCGF2, NFATC4, MLX, TCEA3, ELK1, GTF2H3, SMAD5, MEIS2, IFI16, ZEB1, USF2, ZNF114, TP53, EP300, TSC22D3, NFX1, ZNF277, RB1, STAT6, EZH2, NR1D2, SNF8, MEOX1, SAFB2, IRAK1, IRF9, SUB1, TLE2, TADA3, NR4A1, KMT2E, ZNF207, SIAH2, SEC14L2, TP53BP1, YY1, PBX3, MAFF, NT5C, LDB2, CDC5L, JUNB, DEK, STAT5A, IRF4, ASH2L, ELF5, BHLHE40, PPARD, THRB, SIX4, NR4A2, FOXJ3, CEBPZ, MLLT3, CHAF1B, SMAD3, KLF3, ING5, HCFC1, CBX3, TFAP2B, NRIP1, NR1H2, NOTCH4, ZMYND8, STAT1, CERS4, MSL3, ZNF22, ZBTB16, ZNF443, RING1, ZNF267, GATA6, GMEB1, NR1H3, TEAD2, TAF13, PPARG, ARNT, ATF3, ZBTB21, RPL7, MECP2, PDS5B, TRIM25, EGR3, TARBP1, SP3, TRIP4, FOSB, MXD1, FOS, NME1, POU2F1, HESX1, SOX4, ELK3, FOSL2, ZBTB35, PAXBP1, HBP1, ERCC2, CREB3L4, SMARCAL1, KLF11, BNC1, PAPOLA, KLF2, HOXB7, DNMT1, ETV1, ADNP, ZBTB5, HIF1A, GPN1, ABCA7, ATF2, BCL6B, DOT1L, NAA15, HOXA3, RFXANK, ZNF143, TAF12, RARG, PHKG2, MAFG, POLR2I, ZNF83, YAF2, MBD1, AEBP1, ZNF281, TAF1C, PBX1, SIRT1, HMGN5, ETV7, NFATC2, SREBF2, IRF2
